Paper: PMC8689138
Gene lists read by software from the paper's tables and supplementary files (Rummagene). Names were converted to human gene symbols, whatever the organism studied; row order is not kept.

Column: Table5.xlsx-Supplementary_Table_5-Supplementary_Table_5_Common_genes_in_Supplementary_Table_1_2_and_4
Caption: Click here for additional data file
Genes (24): HIVEP2, RET, LGALS8, GMPR, TDRD7, XRN1, CASZ1, IFITM2, PLSCR1, TRIM69, ATP10A, DSP, IFI35, CAMK2D, WWC1, RNF213, SLC41A2, JAK2, IFITM1, TMEM229B, JADE2, SEMA4D, RUNX3, SYNPO2

Column: Table3.xlsx-Supplementary_Table_3-Supplementary_Table_3_Common_genes_in_Supplementary_Table_1_and_2
Caption: Click here for additional data file
Genes (163): IFIT5, IFIT1, SLC41A2, SP110, KAT2B, SLFN12L, IFI6, SLC30A4, APOL2, TDRD7, CASZ1, ETV7, SLC15A3, OASL, JAK2, CPM, APOBEC3G, SERPINB2, THEMIS2, IFITM3, TRIM25, LAMP3, APOL1, NUAK2, IFI30, SEMA4D, CFB, PARP14, PNPT1, MAP2, ISG20, GBP5, OAS1, LGALS9, JADE2, KCNT2, L2HGDH, IFI35, STAT1, UBA7, EGFLAM, SPATA6L, HLA-F, EIF2AK2, RSAD2, IFI44, CA8, UBE2L6, TRIM22, IFITM1, BTN3A3, ZNFX1, PDZD2, XRN1, SAMD9, CTSS, TRANK1, SLC8A1, ANKRD45, RUNX3, TLR3, RIGI, RNF213, SHFL, CAMK2D, XAF1, CLEC2D, CXCL11, FST, TENT5A, SOCS1, GBP4, NMI, RET, SYNPO2, IFI27, IL7, TMEM229B, CYP2J2, EPSTI1, CX3CL1, TMEM140, CPEB1, OAS2, ZFHX4, PSMB9, DDX60, TTC39A, DLL1, APOL6, HLA-B, TRIM34, SIDT1, IRF8, NKAIN1, PCDH17, TBX15, TRIM14, GMPR, GBP3, CPED1, MX2, CCL5, HERC6, BATF2, NRK, CD47, CXCL10, USP18, B2M, IFI44L, CEACAM1, CASP1, TRIM69, PARP9, CD38, LY6E, PPM1K, DDX60L, MX1, TNFSF10, HERC5, ATP10A, PLEKHH2, LAP3, DSP, TAP1, BST2, OAS3, WWC1, FBXO6, TNFSF13B, GBP1, IL1B, C1S, N4BP1, HIVEP2, SAMHD1, IFIT2, NLRC5, IFITM2, GBP2, ISG15, DHX58, FZD5, TRIM21, DTX3L, FER1L6, SLC25A28, LGALS8, LGALS3BP, PLSCR1, CMPK2, HELZ2, UNC93B1, SECTM1, STAT2, BTC, IFIH1, IFIT3, SAMD9L, CD69, SLC16A10

Column: Table2.xlsx-Supplementary_Table_2-Supplementary_Table_2_Genes_that_were_markedly_downregulated_log2FoldChange_1_and_P_0_05_in_METLL3_loss_group_versus_the_control_group
Caption: Click here for additional data file
Genes (280): STAT1, TRIM25, COL11A2, IFI44L, TRIM14, PARP9, SAMD9, TAP1, STARD5, HLA-B, GBP3, TMEM62, TTLL7, TTC39A, CCL5, HIVEP2, TMEM171, IFI35, ELOVL7, SLC16A4, ZNF425, LNPK, PARP14, SLC8A3, SPX, DSP, LAMA3, USP18, IFI44, RASAL3, CLEC2D, RSPO3, SLFN12L, PCDH17, DCP1A, NPIPA7, FBXO6, HES4, IFIT2, APOBEC3D, NMRK1, SAMHD1, IFIT1, PLSCR1, CASP1, ISG20, IRF8, ZNFX1, GAD1, GBP5, SOCS1, LGALS8, SAMD9L, TYMP, KYNU, APOL2, TSNAXIP1, GCA, L2HGDH, CYP2J2, CD38, PSMB9, INTS6L, ZNF608, IFI6, CPNE4, TMEM229B, CLIP3, SERPINB2, CPM, STAT4, CBLN2, PTGFR, DHX58, ACACB, PNPT1, SYT14, TNFAIP6, PHKG1, PSMB8, TLR3, P2RX7, TRIM21, NMI, TRIM22, SMIM14, IFIT3, SHH, TMEM140, ZNG1F, HDDC2, SECTM1, APOL1, TGFBR3, SLC15A3, SLC41A2, SP110, GPNMB, EGFLAM, CX3CL1, IFI27, LAP3, CTSS, FBLN1, IFITM3, BTN3A3, STAT2, TDRD7, GNG4, TRANK1, AKR1E2, IRF2, BATF3, MX1, CD74, RUNX3, ANKRD45, PABIR3, IFITM2, ZFHX4, DTX3L, UBA7, B2M, DDX60L, JAK2, THEMIS2, TNFSF10, CXCL10, EPSTI1, CXXC5, CPED1, HDAC6, SPATA6L, PLEKHH2, TLR2, GBP1, LY6E, NRK, PATJ, TBX15, IL6, SLC8A1, ZNF433, DLL1, SYTL3, TPK1, IL7, RSAD2, HERC5, TNFSF13B, SIDT1, F3, N4BP1, CD69, RGS20, DDX60, PDZD2, GBP4, CMPK2, RASGEF1B, UBE2L6, IFIH1, CALHM6, FER1L6, GABRE, APOL6, ISG15, UNC93B1, TMEM71, TNC, EIF2AK2, CPEB1, IFI30, OASL, RGS16, MX2, RGS7, TTC39B, BST2, MAP2, NKAIN1, BTC, MDC1, CATSPERG, JAM2, GCNT4, TRIM69, GBP2, SLC30A4, IL36G, SYBU, COXFA4L3, RNF213, FZD5, CAPN3, CEACAM1, SHFL, GLIS3, CFB, SYCP2, DYNC1I1, PPM1K, ATP10A, NLRC5, HEXD, ETV7, NUAK2, RTP4, TEC, WWC1, CIMAP1B, SEMA4D, HLA-F, AGAP4, KCNT2, SYNPO2, TREX1, TMEM175, FST, PURG, SLC16A10, IFITM1, OAS2, TMEM158, GPHRB, ARMH1, TNFSF9, CA8, HERC6, CD47, XYLT2, C1S, SLC39A11, PLAAT3, SLC25A28, IL18RAP, DISC1, SHF, KAT2B, CXCL11, NLRC4, XAF1, TENT5A, IFIT5, NIPAL2, GCH1, OAS1, LGALS3BP, CCDC146, RIGI, OAS3, CAMK2D, TRIM34, SERF1A, BATF2, XRN1, TRAFD1, ANKRD37, CFAP44, SAXO4, MRPL48, LGMN, GANC, RET, MLIP, LAMP3, LGALS9, TRIM6, ASPHD2, APOBEC3G, JADE2, SCARB2, PDZRN3, GMPR, CFI, IL1B, HELZ2, DNAJC6, CASZ1, ACTN2

Column: Table2.xlsx-Supplementary_Table_2-Unnamed_1
Caption: Click here for additional data file
Genes (277): GNG4, TDRD7, DYNC1I1, GANC, IFITM3, GLIS3, BATF3, IRF8, HIVEP2, SP110, LGALS9, HLA-B, FER1L6, GCH1, TENT5A, TRANK1, RSPO3, IFIT5, TTLL7, PDZD2, ETV7, PARP9, ACTN2, MX2, CX3CL1, DNAJC6, TSNAXIP1, RTP4, IFIT1, STAT1, TMEM175, IFIH1, SYTL3, SMIM14, IL18RAP, F3, CFAP44, CXCL10, HLA-F, CLEC2D, KCNT2, SPX, ACACB, HERC5, ELOVL7, CFB, APOBEC3G, SLC30A4, APOL6, WWC1, TRIM25, HDAC6, ISG15, TREX1, IL36G, HES4, EIF2AK2, SLC8A1, ZNFX1, MAP2, STAT4, PLAAT3, FBLN1, DDX60L, RNF213, CD47, TTC39A, GBP4, TNFAIP6, CD69, IFI27, TLR2, SLC39A11, L2HGDH, ARMH1, CXXC5, PSMB9, HEXD, ASPHD2, EGFLAM, TMEM229B, PNPT1, SHF, GPHRB, CBLN2, PTGFR, MDC1, NRK, TRIM69, NLRC5, SHFL, IL1B, PHKG1, SLC25A28, TMEM62, RGS16, LY6E, CTSS, B2M, GAD1, NUAK2, JAK2, INTS6L, RGS7, TRIM21, ZNF425, HERC6, IFITM1, ANKRD37, TGFBR3, PPM1K, MLIP, SAMD9L, FST, FZD5, SYBU, TNFSF10, CASP1, UBA7, GCNT4, COL11A2, GCA, PABIR3, TRIM14, IFI6, TRIM22, TTC39B, RIGI, CATSPERG, XAF1, GPNMB, OASL, CPEB1, TPK1, CPNE4, P2RX7, LAP3, GBP3, TNFSF9, CPM, PCDH17, ZNF608, SYNPO2, PLSCR1, OAS2, CMPK2, TNC, LGMN, IFIT2, CAPN3, SLC41A2, CASZ1, CEACAM1, C1S, GBP2, MX1, CA8, IFITM2, SAXO4, NMRK1, CD38, SPATA6L, SOCS1, NKAIN1, HELZ2, NIPAL2, XYLT2, ZNF433, ANKRD45, TAP1, OAS1, DDX60, SERPINB2, DLL1, CD74, PARP14, RASGEF1B, RSAD2, ATP10A, CFI, APOL2, SHH, PSMB8, IL6, LNPK, SAMD9, IFI44, JAM2, BTN3A3, PATJ, TRAFD1, TMEM140, FBXO6, SECTM1, APOBEC3D, LAMP3, SLC8A3, BST2, RUNX3, CAMK2D, DTX3L, STAT2, PURG, KAT2B, NMI, ISG20, AGAP4, IFI44L, TYMP, GBP1, DHX58, TEC, N4BP1, CXCL11, CYP2J2, BATF2, CALHM6, TLR3, SERF1A, SLC16A10, PLEKHH2, AKR1E2, UBE2L6, TMEM158, APOL1, IFI30, GBP5, RASAL3, JADE2, OAS3, KYNU, LGALS8, CCDC146, RGS20, COXFA4L3, TNFSF13B, TRIM34, SLC15A3, SLFN12L, TMEM171, CLIP3, TMEM71, IFI35, USP18, CPED1, TRIM6, IRF2, BTC, DSP, SIDT1, EPSTI1, SYCP2, DISC1, XRN1, TBX15, RET, ZNG1F, LAMA3, SYT14, SLC16A4, CIMAP1B, LGALS3BP, NLRC4, IL7, GABRE, HDDC2, UNC93B1, STARD5, ZFHX4, SCARB2, MRPL48, SEMA4D, PDZRN3, GMPR, SAMHD1, IFIT3, THEMIS2
